Gene lists read by software from the paper's tables and supplementary files (Rummagene). Names were converted to human gene symbols, whatever the organism studied; row order is not kept.

Genes (9): CDX2, MSH6, PMS2, MUC6, MUC2, MUC5AC, MLH1, MME, MSH2
Column: 1063863.f1.docx-0-Supplemental_Table_1_Antibodies_used_for_immunohistochemistry

Paper: PMC12133369
